Paper: PMC11127829
Gene lists read by software from the paper's tables and supplementary files (Rummagene). Names were converted to human gene symbols, whatever the organism studied; row order is not kept.

Column: 403_2024_Article_2966.nxml-Table_2-Unnamed_0; 403_2024_Article_2966.nxml-Table_3-Unnamed_0
Genes (6): IL31 IL17A IL13 IL4 IL10 IL5
